Source: Rummagene, which extracts columns of genes from supplementary tables. Genes are given as human symbols even where the study used another organism, and not in the table's order.

Genes (142): ADPRM AKAP11 AMH ARHGEF12 ATF7 ATN1 ATP6V1B2 ATXN2L B3GAT3 BCL3 BMPR2 CABIN1 CAPNS1 CASC3 CCDC97 CCNK CDC123 CDK10 CERT1 CHERP CIAO3 CIC CIZ1 CNOT3 COPS3 CRTC2 CSNK1D CSNK2B CTDNEP1 CTDSP1 DDIT3 DDX39B DLGAP4 EIF1 EIF5B EXOC8 FAM193B FAM199X FAM222B FBRS FLOT2 FOXP4 FUS GBGT1 GRM2 GSK3A GUCY1A2 HELB HNRNPD HNRNPH3 HSD11B1L HSF1 ILKAP ITGA1 IZUMO4 KANSL1L KDELR1 KDM6B KIF13B KRTCAP2 LENG8 LIN7C LMBRD2 MAP3K2 MARK4 MBD6 MDC1 MED13 MIB1 MIDN MIER2 MRPL52 NAA80 NANS NAT9 NCOR1 NCOR2 NF1 NRIP1 NSRP1 NUTF2 PATL1 PCBP2 PCED1A PCGF2 PER1 PIGU PPP2CB PSME3 R3HDM2 RAB7A RALY RANBP2 RAVER1 RBM6 RBM8A RFX1 RHOA RLIM RNASEK RNF44 RNPEPL1 RO60 RPL23A RPL27 RPL28 RPL34 RPL35A RPLP1 RPS12 RPS21 RPS24 RPS28 SAP130 SART1 SCAF4 SELENOW SERINC4 SETD1B SF3A1 SH2B1 SP2 SPPL3 SRRM2 SSRP1 SUPT3H TAF15 TANGO2 TBX6 TMX4 U2AF1 UBAP2L UHMK1 USP9X VAMP2 VCPIP1 WIZ YJEFN3 ZBTB20 ZMIZ2 ZNF358 ZNF362
Column: 41598_2025_9005_MOESM2_ESM.xlsx-Table_S7-Unnamed_3

Paper: PMC12215919
